Paper: PMC7758482
Gene lists read by software from the paper's tables and supplementary files (Rummagene). Names were converted to human gene symbols, whatever the organism studied; row order is not kept.

Column: fonc-10-591937.nxml--DEGs
Caption: to AML, and CD34, HOXA7, and CD96 exhibited the strongest correlation with AML ( **Table 6**)  Correlation of DMGs and AML analysisCD34HOXA7CD96C3PARP3PLD3EREG
Genes (18): C2, CD96, PARP3, PHACTR3, EREG, CD34, CYB5R2, HOXA7, KCNC3, LIN7A, ZG16B, C3, GALM, CLEC2D, APOC2, CAPG, CLEC2A, PLD3

Column: fonc-10-591937.nxml--Gene_Symbol
Caption: to AML, and CD34, HOXA7, and CD96 exhibited the strongest correlation with AML ( **Table 6**)  Correlation of DMGs and AML analysisCD34HOXA7CD96C3PARP3PLD3EREG
Genes (7): C3, EREG, CD96, HOXA7, PLD3, PARP3, CD34
